Paper: PMC12356864 (part 4 of 4)
Gene lists read by software from the paper's tables and supplementary files (Rummagene). Names were converted to human gene symbols, whatever the organism studied; row order is not kept.

Column: 41698_2025_1023_MOESM4_ESM.pdf-0-CARM1
Genes (19): IL6ST, ERBB2, SHC1, SOS1, ERBB4, MAP2K1, PIK3CG, STAT3, GRIP1, MAPK3, IL6R, HRAS, IL6, ESR1, MAPK1, ERBB3, EGFR, RAF1, PIK3R1
